Source: Rummagene, which extracts columns of genes from supplementary tables. Genes are given as human symbols even where the study used another organism, and not in the table's order.

Genes (13): ALPL, BGLAP, CLEC3B, COL12A1, COL1A1, COMP, FZD8, IBSP, POSTN, SP7, SPARC, THBS1, TNFRSF11B
Column: ijms-13-02439.nxml--Gene_Symbol
Caption: and mineralization phases, and the total sum of the mean scores are shown in **Table 2**  Mean of score values (n = 3) calculated for each geneALPBGLAPCLEC3BCOL12A1COL1A1COMPIBSPOsxPOSTNRUNX2Smad4SPARCTHS1TNFRS11−3.67FZD8−11.33−15.00

Genes (10): BGLAP, CLEC3B, COL12A1, COL1A1, COMP, FZD8, IBSP, POSTN, RUNX2, SPARC
Column: ijms-13-02439.nxml--Gene

Paper: PMC3292032
